Paper: PMC12775822
Source: Rummagene, which extracts columns of genes from supplementary tables. Genes are given as human symbols even where the study used another organism, and not in the table's order.

Column: thnov16p2887.nxml-Table_2-Target
Genes (6): CXCR4 ERBB2 FAP FOLH1 GRPR MC1R
